Paper: PMC11850860
Gene lists read by software from the paper's tables and supplementary files (Rummagene). Names were converted to human gene symbols, whatever the organism studied; row order is not kept.

Column: 41598_2025_88955_MOESM1_ESM.pdf-8-Unnamed_0
Genes (35): TNFRSF8, CD27, LGALS9, TNFRSF18, TIGIT, CD80, TNFRSF9, CD28, PDCD1LG2, TNFSF14, TMIGD2, CD244, TNFSF15, ADORA2A, CD40, HAVCR2, PDCD1, TNFRSF14, ICOSLG, TNFRSF25, CD86, TNFSF4, NRP1, LAG3, CD276, CD44, LAIR1, TNFRSF4, CD274, CD160, TNFSF18, CD70, TNFSF9, CD200, IDO1

Column: 41598_2025_88955_MOESM1_ESM.pdf-9-ICOS
Genes (9): CD40LG, BTLA, VTCN1, KIR3DL1, IDO2, CD200R1, CD48, HHLA2, BTNL2

Column: 41598_2025_88955_MOESM1_ESM.pdf-10-Unnamed_0
Genes (28): TNFSF9, TNFRSF4, TNFRSF18, CD200R1, TIGIT, CD80, TNFSF18, TNFRSF14, TNFSF15, CD48, CD160, CD274, HAVCR2, HHLA2, ICOS, NRP1, LGALS9, ICOSLG, LAIR1, CD44, CD200, CD27, TNFRSF8, TNFRSF9, VTCN1, TNFSF4, CD276, CD86

Column: 41598_2025_88955_MOESM1_ESM.pdf-11-CD70
Genes (13): CD244, BTNL2, PDCD1, KIR3DL1, IDO1, CD40LG, LAG3, IDO2, BTLA, CD28, CD40, PDCD1LG2, CTLA4

Column: 41598_2025_88955_MOESM1_ESM.pdf-12-Unnamed_0
Genes (24): CD80, TNFSF15, CD40LG, NRP1, CD200, TNFSF9, CD276, CD28, TNFSF4, TNFSF18, CD274, CD244, TIGIT, CD48, PDCD1LG2, CD40, BTLA, CD86, CD200R1, TNFRSF8, CD27, HAVCR2, LGALS9, LAIR1

Column: 41598_2025_88955_MOESM1_ESM.pdf-13-HHLA2
Genes (19): CD44, TNFRSF9, TNFRSF14, TNFRSF18, IDO1, KIR3DL1, IDO2, PDCD1, TNFRSF4, CD160, BTNL2, CTLA4, TNFSF14, LAG3, TMIGD2, ADORA2A, ICOSLG, TNFRSF25, CD70

Column: 41598_2025_88955_MOESM1_ESM.pdf-14-Unnamed_0
Genes (17): CD44, TNFRSF8, VTCN1, CD274, TNFSF4, HAVCR2, LAIR1, PDCD1LG2, CD86, TNFRSF25, CD276, CD80, TNFSF15, NRP1, CD200R1, CD40, ICOSLG

Column: 41598_2025_88955_MOESM1_ESM.pdf-15-CD160
Genes (24): PDCD1, IDO2, TNFSF18, TNFRSF14, KIR3DL1, TNFRSF9, CD28, LGALS9, BTNL2, CD40LG, ICOS, TNFSF9, CD27, BTLA, ADORA2A, TMIGD2, IDO1, TIGIT, TNFRSF4, CD70, CTLA4, CD200, TNFRSF18, CD244
